Source: Rummagene, which extracts columns of genes from supplementary tables. Genes are given as human symbols even where the study used another organism, and not in the table's order.

Genes (42): ACVR1 ACVR1B ACVR1C ACVR2A ACVR2B ACVRL1 BMP10 BMP15 BMP2 BMP3 BMP4 BMP5 BMP6 BMP7 BMPR1A BMPR1B BMPR2 GDF1 GDF11 GDF2 INHA INHBA INHBB INHBC INHBE SMAD1 SMAD2 SMAD3 SMAD4 SMAD5 SMAD6 SMAD7 SMAD9 SPTBN1 TGFB1 TGFB2 TGFB3 TGFBR1 TGFBR2 TGFBR3 TGFBRAP1 ZFYVE9
Column: 41419_2021_4177_MOESM1_ESM.docx-0-Supplementary_table_1_TGFβ_pathway_core_genes_cbioportal_org_accessed_04_17_21
Caption: proliferative cells as detected by Periodic Acid-Shiff (PAS) and BrdU immunohistochemistry (IHC), respectively (Fig. **S1A**)  Supplemental Material

Paper: PMC8464603
